Paper: PMC10704725 (part 3 of 3)
Gene lists read by software from the paper's tables and supplementary files (Rummagene). Names were converted to human gene symbols, whatever the organism studied; row order is not kept.

Column: 12931_2023_2617_MOESM1_ESM.xlsx-ST7-Unnamed_7
Genes (2043): AARS1, AATF, ABAT, ABCA13, ABCA3, ABCA4, ABCC5, ABHD12, ABHD15, ABHD2, ABHD5, ABI3BP, ABLIM1, ABTB2, ABTB3, ACACB, ACAD10, ACAD8, ACADSB, ACAT2, ACKR3, ACLY, ACO2, ACOT2, ACOT9, ACSF2, ACSS1, ACTB, ACTBL2, ACTG1, ACTN1, ACTN4, ACTR3, ADAMTS1, ADAMTSL4, ADCK2, ADCY7, ADGRE2, ADGRF5, ADGRG1, ADGRL3, ADH1C, ADH7, ADHFE1, ADI1, ADM2, ADNP, ADORA2B, ADRB1, ADSS1, AFG3L2, AGAP1, AGFG1, AGFG2, AGL, AGPAT4, AGR2, AGT, AGTRAP, AHCTF1, AIF1L, AIMP1, AIMP2, AK1, AKAP1, AKAP7, AKR1A1, AKR1B1, ALAD, ALDH1A1, ALDH1L1, ALDH1L2, ALDH3A1, ALDH3A2, ALDH3B1, ALDH3B2, ALDH6A1, ALDH7A1, ALDOC, ALOX15, ALPL, AMD1, AMFR, AMIGO1, ANAPC7, ANGPT1, ANGPTL4, ANK3, ANKLE2, ANKRD13A, ANKRD36C, ANKRD44, ANKRD6, ANO10, ANO4, ANXA2, ANXA3, ANXA5, ANXA7, ANXA9, AOPEP, AP3D1, AP5M1, APBB3, APLF, APOBEC3B, APOBEC3C, APOD, APOL4, APOL6, AQP3, AQP4, AREG, ARFGAP3, ARFGEF1, ARHGAP19, ARHGAP20, ARHGAP23, ARHGAP31, ARHGAP35, ARHGAP45, ARHGDIA, ARHGDIB, ARHGEF28, ARHGEF35, ARHGEF37, ARHGEF39, ARHGEF40, ARHGEF5, ARID1B, ARL14, ARL4D, ARMCX2, ARNT2, ARPC1A, ARPC2, ARPC5L, ARRB2, ARRDC2, ARSI, ARV1, ASCL2, ASIC1, ASNS, ASPH, ATAD2, ATF4, ATF7IP2, ATG14, ATG2B, ATL1, ATM, ATP12A, ATP1A1, ATP2A2, ATP2A3, ATP5F1A, ATP5F1B, ATP5PO, ATP6V0D1, ATP6V0E2, ATP6V1A, ATP6V1B1, ATP6V1C2, ATP7B, ATPAF2, ATRN, ATXN10, AUH, AURKB, AUTS2, AXIN2, B3GALT5, B3GLCT, B3GNT6, BACE1, BAG1, BAIAP2L1, BARX2, BAZ1A, BBOX1, BCAR3, BCAS1, BCAS3, BCAT1, BCKDHB, BCL3, BCO1, BDH1, BEX4, BHLHE40, BIRC3, BLM, BLTP3A, BLVRB, BMAL2, BMERB1, BMF, BMP3, BMP7, BMPR1A, BMS1, BNC1, BNIP3, BNIPL, BOD1, BORA, BPIFA2, BRIX1, BTD, BTN2A2, BUB1B, BUD23, BUD31, BYSL, BZW2, C11orf24, C14orf132, C16orf89, C17orf58, C1QBP, C1R, C1RL, C1S, C1orf116, C1orf210, C1orf216, C1orf226, C1orf50, C2CD2, C2CD4A, C2CD4B, C3orf18, CA11, CA13, CA2, CA3, CA8, CABLES1, CACNA1D, CALCOCO1, CALML3, CALR, CALU, CAMK1D, CAMK2G, CAMTA1, CAP1, CAPN13, CAPN2, CAPN9, CAPRIN2, CAPZB, CARMIL1, CARMIL3, CARS1, CASKIN1, CASP2, CASP4, CAST, CAT, CAVIN1, CAVIN2, CBFA2T2, CBLC, CBR3, CBS, CBX6, CBX7, CCDC102A, CCDC124, CCDC163, CCDC3, CCDC6, CCDC71L, CCDC80, CCDC82, CCDC86, CCDC88A, CCDC91, CCL28, CCNA1, CCNA2, CCND1, CCNF, CCNK, CCT2, CCT3, CCT5, CCT6A, CD302, CD44, CD46, CD55, CD59, CD82, CD99, CDC14B, CDC42BPA, CDC42EP1, CDC42EP2, CDC45, CDC50B, CDCA7L, CDCA8, CDH11, CDH3, CDH6, CDIPT, CDK14, CDK19, CDK2AP1, CDK5, CDKN1C, CDKN2A, CDKN2C, CDKN2D, CDON, CDR2L, CDS2, CDT1, CEACAM1, CEBPG, CEMIP, CEMIP2, CENPC, CENPF, CENPW, CEP95, CERS2, CFAP97, CFI, CFL1, CFTR, CGAS, CHAC1, CHCHD2, CHD2, CHD3, CHD6, CHI3L1, CHKA, CHL1, CHPF, CHPT1, CHRM3, CHST15, CHST4, CHST6, CHST9, CIAO2B, CILK1, CKAP2, CKAP4, CLCA2, CLCA4, CLCF1, CLCN4, CLCN5, CLCNKB, CLDN10, CLEC2D, CLIC4, CLIC5, CLIP1, CLMB, CLN8, CLSTN3, CLTRN, CLUL1, CMIP, CMSS1, CMTM4, CNGA1, CNGA3, CNIH4, CNN2, CNNM2, CNNM3, CNTN1, COA4, COL12A1, COL21A1, COL4A5, COL8A1, COMMD1, COMMD6, COPB1, COPG1, COQ8A, CORO2B, COTL1, CP, CPA4, CPAMD8, CPD, CPEB3, CPLANE1, CPM, CPNE1, CPOX, CPPED1, CPT1A, CPT1C, CPT2, CRACR2A, CREBRF, CRIPT, CRTC3, CRYM, CSF3, CSNK1E, CSRNP3, CSRP2, CSTB, CTBP2, CTDSP2, CTDSPL, CTNNA1, CTNNBIP1, CTPS1, CTSB, CTSF, CUEDC1, CXCL17, CXCL5, CXCL8, CXCR2, CXXC4, CXXC5, CYB561A3, CYB5A, CYB5D2, CYBC1, CYBRD1, CYFIP2, CYP26A1, CYP26B1, CYP2A13, CYP2B6, CYP2F1, CYP2U1, CYP2W1, CYP39A1, CYP4B1, CYP4F12, CYP4F3, CYRIA, DAAM2, DAB2IP, DAG1, DAGLA, DAPK1, DAPL1, DCAF11, DCAF6, DCLK1, DCLK2, DCTD, DCUN1D2, DCUN1D5, DDB1, DDX21, DDX31, DEFB1, DEGS1, DEGS2, DELE1, DENND3, DENND5B, DEPDC5, DEPTOR, DGCR2, DGLUCY, DHCR7, DHRS9, DHTKD1, DIAPH1, DIS3L, DISP1, DKK1, DLD, DLG5, DNAJB11, DNAJB2, DNAJC10, DNAJC2, DNAJC25, DNASE1L1, DNASE1L3, DNM1L, DNPH1, DNTTIP2, DOC2B, DOCK4, DOCK8, DOK4, DORIP1, DPH3, DPP4, DPYD, DRAP1, DSG3, DSTYK, DTD1, DTX3L, DTX4, DUOX1, DUOX2, DUOXA1, DUSP23, DUSP3, DUSP4, DUSP7, DYNC1LI1, DYNLT3, EBF4, EBP, ECE1, EDAR, EDN2, EDNRA, EDRF1, EEF1D, EEIG2, EEPD1, EFEMP1, EFNB3, EHBP1L1, EHD4, EHMT2, EIF1, EIF2B4, EIF2S2, EIF3F, EIF3J, EIF3L, EIF4A3, EIF4EBP1, EIF4EBP2, EIF5A, EIF5AL1, EIF5B, ELAC1, ELF2, ELF5, ELFN2, ELK3, ELN, EMG1, EML4, EML5, EMP3, ENO1, ENPP3, ENTPD4, ENTPD5, ENTR1, ENTREP1, EPB41L4A, EPB41L4B, EPCAM, EPHB2, EPHB3, EPHB6, EPN3, EPPK1, EPRS1, EPSTI1, ERBB4, ERCC1, ERI1, ERICH2, ERMAP, ERMP1, ERO1A, ERP44, ERRFI1, ESPL1, ESS2, ETFDH, ETS2, EVA1C, EVC, EXOC3L1, EXPH5, EZH1, EZR, F2R, F3, F8, FAABTP, FADS1, FADS2, FAF1, FAH, FAM107A, FAM110C, FAM111A, FAM120A, FAM171B, FAM20A, FAM3B, FAM3D, FAM53B, FAM89A, FANCE, FARP2, FARSB, FAT4, FAU, FAXDC2, FBLIM1, FBLN1, FBLN2, FBP1, FBXL17, FBXO32, FBXO42, FBXO5, FCHSD2, FDFT1, FDPS, FER1L6, FGF1, FGFBP1, FGFR2, FHIT, FHL2, FIBIN, FILIP1L, FIP1L1, FIRRM, FKBP5, FLNA, FLNB, FLOT1, FLOT2, FMN1, FMNL2, FMO2, FMO3, FMO5, FN3KRP, FNBP1L, FNDC3B, FOLR1, FOS, FOSL1, FOXJ2, FOXN3, FOXO3, FOXQ1, FRAS1, FRAT2, FRK, FRMD8, FSCN1, FUCA1, FXYD5, FYB2, FYRD1, FZD1, FZD8, GABRP, GADD45B, GADD45GIP1, GALE, GALK2, GALM, GALNT10, GALNT12, GALNT14, GALNT2, GALNT3, GALNT4, GALNT5, GALNT6, GAMT, GAPDH, GAPVD1, GART, GAS1, GASK1B, GATM, GBGT1, GBP1, GBP2, GCDH, GCLC, GCN1, GCNT1, GDI1, GDPD3, GDPD5, GEMIN8, GFPT1, GGA2, GGT6, GHR, GINS2, GIT2, GJB1, GJB2, GJB3, GJB6, GLCCI1, GLMP, GLRX3, GLS2, GLUL, GMPR, GMPR2, GNA15, GNAI3, GNB1, GNE, GNL3, GNPTAB, GOLGA5, GOT2, GPATCH1, GPATCH4, GPCPD1, GPR137, GPR146, GPR68, GPRASP3, GPRC5A, GPRC5B, GPRIN2, GPSM2, GPX2, GPX8, GRB10, GRHL2, GRHL3, GRPEL1, GSDMC, GSN, GSPT1, GSTM4, GTF3A, GTPBP2, GTPBP4, GUCY1B1, GYS2, H3-3B, H3-5, HACL2, HADH, HADHA, HADHB, HAS3, HAUS4, HAX1, HDAC1, HDGF, HDGFL3, HECW2, HEG1, HELLS, HELZ, HERC1, HERC2, HERC6, HES2, HEXA, HEXB, HGD, HHAT, HIBADH, HIF1A, HIGD2A, HIKESHI, HINFP, HK2, HKDC1, HLA-DPA1, HLA-DRA, HLF, HM13, HMG20A, HMGA2, HMGCR, HMGCS1, HNRNPA3, HNRNPDL, HNRNPF, HOOK1, HP, HPS5, HPSE, HR, HRH1, HRK, HS3ST1, HSD11B2, HSD17B11, HSP90B1, HSPA13, HSPA1A, HSPA1B, HSPA5, HSPB1, HSPD1, HYOU1, IARS1, IBA57, ICAM1, ICAM4, ICMT, ICOSLG, ID1, IDH2, IDH3B, IDI1, IDO1, IER3, IFFO2, IFI16, IFIT1, IFITM1, IFITM10, IFITM2, IFITM3, IFNGR1, IFRD2, IFT74, IGFBP7, IKBKB, IL11RA, IL13RA1, IL15RA, IL17RC, IL17RE, IL19, IL1R1, IL1RAP, IL33, IL33R, IL4R, IL6R, IMPA2, INF2, ING4, ING5, INKA2, INPP1, INPP5J, INPP5K, INSC, INSIG1, INSR, INTS10, INTS3, IQGAP2, IRAG2, IRAK1, IRAK4, IRF7, IRS1, IRS2, ITGA2, ITGA3, ITGA4, ITGA6, ITGA7, ITGB1, ITGB2, ITGB4, ITGB6, ITPK1, ITPRIPL1, IWS1, IYD, JAG1, JAK3, JDP2, JMJD4, JOSD1, JPH1, JPT1, JUNB, KANK1, KANSL1, KARS1, KAT2B, KBTBD3, KBTBD7, KCNAB1, KCNE3, KCNIP3, KCNJ5, KCNK15, KCNMA1, KCNN3, KCTD12, KCTD15, KCTD2, KDELR3, KDM1B, KDR, KIAA0040, KIAA0513, KIAA1191, KIAA1549L, KIAA1671, KIF11, KIF21A, KIF21B, KIT, KLF16, KLF7, KLHL25, KLHL3, KLK13, KLK7, KLLN, KMT2E, KREMEN1, KRT14, KRT15, KRT17, KRT18, KRT4, KRT6A, KSR1, KY, KYNU, LAD1, LAMA3, LAMB2, LAMC2, LARGE1, LARP1B, LARS1, LAYN, LBR, LCN2, LDLR, LDLRAP1, LETMD1, LFNG, LGALS7, LGALS7B, LGALS8, LGI3, LGR4, LGR6, LHFPL6, LHX6, LIG1, LIG3, LIMA1, LIPG, LMCD1, LMNTD2, LMO2, LNX1, LONP1, LOXL1, LOXL2, LOXL4, LPAR5, LPCAT2, LRATD1, LRG1, LRIG1, LRIG2, LRP4, LRRC14, LRRC17, LRRC26, LRRC28, LRRC37B, LRRC59, LRRFIP1, LRRN1, LTA4H, LTB4R, LTBP1, LUZP1, LXN, LY6D, LYAR, LYN, LYNX1, LYZ, LZTS3, MAB21L4, MACROD2, MAFB, MAGI1, MAGI3, MAML3, MAN1A1, MAN1C1, MANBA, MANF, MAOB, MAP1B, MAP2, MAP3K12, MAP3K20, MAP3K5, MAP4, MAP4K2, MAP4K4, MAP7D1, MAP7D2, MAP7D3, MAPK11, MAPRE2, MBNL3, MBOAT1, MCC, MCCC1, MCEE, MCM2, MCM3, MCM4, MCM5, MCTP1, MCU, MCUB, MDFI, MDH1, MDK, ME2, MED23, MED9, MEF2C, MEGF8, MEIS1, MERTK, MET, METTL25, METTL2A, MEX3A, MFAP3L, MFSD11, MFSD2A, MGAM, MGAT2, MGAT3, MICA, MICAL1, MICAL2, MICALL1, MID1IP1, MIDN, MIGA2, MIMS2, MITF, MKNK2, MKRN2OS, MLYCD, MMAB, MMD, MME, MMP25, MNMIP1, MOGAT2, MORF4L2, MPHOSPH6, MPP2, MPP3, MPPE1, MPPED2, MPRIP, MPZL1, MPZL2, MRC2, MRPL17, MRPL24, MRPL3, MRPL34, MRPL35, MRPS14, MRPS15, MRRF, MRTO4, MSH2, MSL2, MSMO1, MSN, MST1, MT2A, MTAP, MTFR1L, MTHFD1L, MTHFD2, MTMR10, MTMR14, MTMR3, MTMR4, MTURN, MUC1, MUC15, MUC16, MUC20, MUC4, MUC5AC, MUC5B, MVB12B, MVD, MX1, MXD4, MXRA5, MYC, MYCL, MYLIP, MYLK4, MYO1B, MYO1D, N4BP3, NAA15, NAA25, NAA38, NAA40, NAAA, NABP1, NACA, NAE1, NAGPA, NAP1L4, NARS1, NBEAL2, NBPF10, NBPF3, NCAPG2, NCOA7, NDC80, NDRG2, NDUFA10, NDUFA8, NDUFAF2, NEDD4L, NEK9, NEMP1, NEO1, NEURL3, NFATC2, NFE2, NFE2L1, NFKBIZ, NFS1, NFYC, NGFR, NIBAN1, NIBAN2, NIFK, NINL, NIPAL2, NIPAL3, NIPAL4, NLN, NME1, NMNAT3, NMU, NNT, NOLC1, NOMO1, NOMO2, NONO, NOP2, NOP56, NOS1AP, NOS2, NOX1, NPNT, NPTXR, NR3C2, NR4A1, NRARP, NRCAM, NRG1, NRG4, NRIP1, NRM, NRP2, NRTN, NSMAF, NSUN5, NT5C, NUCB2, NUDT16, NUDT16L1, NUDT4, NUPR1, NWD1, NYNRIN, OAS1, OCIAD2, ODC1, ODF2, ODF2L, OGDHL, OGFOD1, OLFML2A, OPHN1, OSBPL7, OSMR, OSR2, OXA1L, OXSM, P2RX4, P2RY6, P4HA1, P4HB, PA2G4, PABIR2, PACSIN3, PADI3, PALLD, PAM, PAMR1, PAN3, PANX1, PAPLN, PAPPA, PAPSS2, PAQR7, PAQR8, PARD6A, PARP9, PBX1, PCBP1, PCCA, PCDH19, PCDH9, PCDHA12, PCDHAC2, PCDHB15, PCDHB8, PCDHGA10, PCDHGB6, PCDHGB7, PCK2, PCP4L1, PCSK9, PDCD11, PDCD4, PDCD5, PDE11A, PDE1A, PDE4DIP, PDE6D, PDE7B, PDE8A, PDIA3, PDIA4, PDIA5, PDIA6, PDK2, PDLIM7, PDP1, PDPK1, PDPR, PDSS2, PDZD2, PDZK1IP1, PEAK1, PEBP1, PECR, PEG10, PEX11A, PEX11G, PFDN2, PFDN6, PFKM, PFN1, PGAP3, PGK1, PGM2, PGM2L1, PGM3, PHACTR2, PHC2, PHGDH, PHLDA1, PHLDB1, PHLPP1, PHTF2, PHYH, PHYHIP, PIF1, PIGN, PIGV, PIGZ, PIK3C2B, PIK3IP1, PIK3R1, PIK3R3, PIMREG, PINK1, PIP, PISD, PITPNC1, PITPNM3, PITRM1, PKIB, PLA2G15, PLA2G4F, PLA2R1, PLAT, PLBD1, PLCB4, PLCD1, PLCD4, PLCE1, PLEK2, PLEKHA7, PLEKHG2, PLEKHG3, PLEKHH1, PLIN2, PLIN3, PLIN4, PLIN5, PLLP, PLOD3, PLP2, PLPP1, PLPP5, PLSCR1, PLXDC2, PNCK, PNN, PNP, PNPLA7, PNPT1, PODXL, POFUT2, POLA1, POLB, POLD2, POLD4, POLE, POLR3A, POLR3D, POU2AF1, POU2AF3, POU2F3, PPARGC1B, PPFIBP2, PPIB, PPIC, PPIL1, PPIP5K1, PPM1G, PPM1H, PPM1L, PPM1N, PPP1R12B, PPP1R16B, PPP1R3E, PPP1R3F, PPP2R1B, PPP2R2B, PPP4R1, PPRC1, PPT2, PRADC1, PRAG1, PRDX4, PRELID1, PRICKLE4, PRIM2, PRKAB2, PRKACB, PRKCA, PRKCD, PRMT5, PRNP, PROSER2, PRPF40A, PRR15L, PRR5L, PRRG2, PRSS12, PRSS3, PRXL2A, PSAP, PSAPL1, PSAT1, PSCA, PSMD11, PSMD14, PSMD8, PSPH, PSRC1, PTAFR, PTGFR, PTGFRN, PTGR1, PTGR3, PTGS2, PTHLH, PTK7, PTP4A1, PTPA, PTPN11, PTPN12, PTPN2, PTPRZ1, PTTG1, PUM3, PVR, PXMP4, PXN, PYCR1, PYCR2, PYGB, QTMAN, R3HDM4, RAB10, RAB11FIP3, RAB11FIP4, RAB15, RAB26, RAB31, RAB32, RAB40C, RAB7A, RABGAP1L, RACGAP1, RAD17, RAD23A, RAD23B, RAG1, RALB, RALGDS, RALGPS1, RAN, RANBP1, RANBP17, RAP1GAP, RAPGEFL1, RAPH1, RARB, RARRES1, RASGRP1, RASSF10, RAVER2, RBBP8NL, RBM12, RBM23, RBM47, RBM6, RBM8A, RCN1, RDH11, RDH13, RELA, RELB, REPS2, RETREG2, RETREG3, REV1, RGS17, RGS9BP, RHBDD2, RHOC, RHOV, RILPL2, RIOX2, RMDN2, RMI2, RNASE1, RNASE6, RNASEL, RNF128, RNF150, RNF152, RNF167, RNF181, RNF187, RNF215, RNF26, RNF41, ROBO1, ROBO2, RPA1, RPF2, RPL11, RPL12, RPL14, RPL18A, RPL19, RPL22L1, RPL32, RPL35, RPL36, RPL9, RPN2, RPS17, RPS19, RPS4X, RPS6KA5, RPS7, RPS8, RPTN, RRAGD, RRAS, RRBP1, RRP1, RRP12, RSBN1L, RSL1D1, RSRP1, RTN2, RXRA, RXRB, RYR1, S100A10, S100A11, S100A12, S100A16, S100A6, S100A8, S100A9, S100P, SAA1, SAA2, SACK1A, SACK1D, SACK1E, SALL2, SAMTOR, SAP30L, SAPCD2, SARM1, SASH1, SBNO2, SCAP, SCARA3, SCARB1, SCD, SCD5, SCEL, SCNN1A, SCNN1B, SCNN1G, SDC2, SDHA, SDK1, SDK2, SEC11C, SEC14L1, SEC14L5, SEC23B, SEC31B, SEC61A1, SEL1L3, SELENBP1, SELENOS, SEMA3C, SEMA4B, SEMA4D, SEMA5A, SEMA6C, SEMA7A, SERBP1, SERINC5, SERPINA1, SERPINA3, SERPINB1, SERPINB10, SERPINB2, SERPINB4, SERPINB6, SERPINB7, SERPINB9, SERPINE2, SERPINF1, SERPING1, SERTAD4, SESN2, SFN, SGK1, SH2B1, SH2D3A, SH2D4A, SH2D5, SH3BGRL2, SH3BGRL3, SH3BP2, SH3PXD2A, SH3RF2, SHB, SHC1, SHISA2, SHISA5, SHMT1, SHMT2, SHOC1, SHROOM4, SIK2, SIN3A, SLAMF7, SLC10A5, SLC13A2, SLC15A2, SLC16A1, SLC16A9, SLC1A3, SLC1A4, SLC1A5, SLC24A1, SLC25A12, SLC25A20, SLC25A23, SLC25A42, SLC26A9, SLC29A3, SLC2A11, SLC2A12, SLC2A6, SLC2A9, SLC30A2, SLC35A4, SLC35B3, SLC35C1, SLC35F6, SLC38A1, SLC38A2, SLC39A14, SLC3A2, SLC40A1, SLC44A2, SLC44A4, SLC4A11, SLC50A1, SLC51A, SLC60A1, SLC61A1, SLC6A15, SLC7A1, SLC7A11, SLC7A2, SLC7A5, SLC7A8, SLC9A2, SLC9A4, SLC9A5, SLC9A8, SLC9A9, SLFN11, SLFN5, SLIRP, SLITRK5, SMAD3, SMAD9, SMAGP, SMARCA2, SMARCC1, SMARCD2, SMARCD3, SMC2, SMO, SMPD1, SMPDL3A, SMS, SNAI2, SNN, SNRNP200, SNRNP25, SNRPA, SNRPA1, SNRPD1, SNRPF, SNTB1, SNU13, SNX30, SNX8, SOBP, SOCS2, SOCS3, SORBS2, SORD, SORL1, SORT1, SOWAHC, SOX7, SP100, SP3, SPATA13, SPDEF, SPHK1, SPINDOC, SPNS2, SPOCD1, SPOCK3, SPON2, SPP1, SPRED1, SPRED2, SPRED3, SPRY1, SPSB1, SPSB3, SPTLC2, SPTSSB, SQLE, SQOR, SRA1, SRD5A1, SRGAP1, SRGAP3, SRGN, SRP72, SRPK1, SRPRA, SRPX, SRPX2, SRRM3, SRSF7, SSH1, ST3GAL1, ST3GAL4, ST3GAL5, ST6GAL1, ST6GALNAC2, ST6GALNAC6, STARD7, STAT3, STC2, STEAP3, STING1, STK17A, STK24, STK38, STK40, STMN1, STMN3, STOM, STON2, STRAP, STRIP2, STT3A, STX11, STXBP5, SUCLG1, SUFU, SULF1, SULT1E1, SUOX, SUPT20H, SURF4, SVIL, SVOPL, SYBU, SYNGR1, SYNPO2, SYT2, SYT7, SYTL2, SYTL5, TADA3, TAF7, TAF9B, TAGLN2, TALDO1, TARBP2, TARS1, TBC1D13, TBC1D2, TBC1D2B, TBC1D3F, TBC1D8, TBCA, TBXAS1, TCF4, TCF7L2, TCIM, TCN1, TCN2, TCP1, TEAD2, TEAD3, TEF, TENT5B, TENT5C, TESK2, TET2, TFCP2, TFCP2L1, TFDP2, TFE3, TFEB, TFG, TFPI2, TG, TGFA, TGFBR2, TGFBR3, TGM1, TGM2, THBD, THNSL1, THSD1, THUMPD1, TIAM1, TIMELESS, TIMP1, TIMP2, TIMP3, TINAGL1, TINCR, TLE2, TLL2, TLR1, TMC5, TMCC2, TMCC3, TMCO4, TMEM101, TMEM109, TMEM117, TMEM127, TMEM14A, TMEM185A, TMEM213, TMEM217, TMEM229B, TMEM37, TMEM38A, TMEM39A, TMEM45B, TMEM63C, TMEM71, TMEM80, TMEM86A, TMF1, TMPRSS11D, TMPRSS13, TMPRSS4, TMSB10, TMSB4X, TMT1A, TMUB2, TNC, TNFAIP1, TNFAIP2, TNFRSF10A, TNFRSF10C, TNFRSF11A, TNFRSF12A, TNFRSF1A, TNFSF13B, TNIP3, TNRC6B, TNS1, TNS3, TOM1L2, TOP1, TP53AIP1, TP53I11, TP53I3, TP63, TPBG, TPD52L2, TPI1, TPM3, TPM4, TPRG1L, TPRN, TPST2, TRAK1, TRAK2, TRANK1, TRAPPC10, TRAPPC6A, TRIB3, TRIM17, TRIM52, TRIM66, TROAP, TRPC1, TRPM4, TRPV6, TSC22D1, TSC22D3, TSHZ1, TSHZ2, TSLIG3A, TSPAN12, TSPAN14, TSPAN3, TSPAN33, TSPAN7, TSPYL1, TTC7A, TTK, TUBA1B, TUBA1C, TUBA4A, TUBB, TUBB2A, TUBB4B, TUBB6, TUBE1, TUBG1, TXNDC16, TYMP, TYSND1, UBA6, UBALD2, UBAP1, UBC, UBE4B, UBQLN2, UBR7, UCK2, UGCG, UGDH, UGT1A8, UGT8, ULBP1, ULBP2, ULK1, UNC119, UNC5B, UNC93B1, UNG, UPK1B, UPP1, URB1, USH1G, USP10, USP14, USP18, USP27X, USP28, USP30, UTP11, UTP6, UXS1, VANGL2, VASN, VASP, VCPIP1, VGLL1, VGLL3, VGLL4, VIPR1, VLDLR, VMA22, VPS13B, VPS35L, VPS37A, VPS39, VPS41, VPS45, VPS72, VSIG10, VSIG10L, VSIG2, VSIR, VSNL1, VSTM2L, VTCN1, VWA8, VWCE, VWF, WARS1, WASHC5, WDCP, WDR11, WDR45B, WDR59, WDR72, WDR74, WFDC3, WFDC5, WLS, WNT10A, WNT3A, WNT4, WNT5B, WSB1, WSB2, WWC1, WWC2, WWOX, XPO6, XPOT, XPR1, XRCC2, YARS1, YBX1, YBX3, YIF1A, YPEL2, YPEL3, YRDC, YWHAG, YWHAH, ZBTB14, ZBTB16, ZBTB37, ZBTB44, ZBTB49, ZBTB7C, ZDHHC23, ZDHHC9, ZFAND3, ZFP36L2, ZKSCAN4, ZNF146, ZNF2, ZNF22, ZNF235, ZNF248, ZNF274, ZNF281, ZNF287, ZNF347, ZNF354A, ZNF354C, ZNF385C, ZNF45, ZNF469, ZNF530, ZNF557, ZNF589, ZNF598, ZNF703, ZNF704, ZNF75D, ZNF76, ZNF780A, ZNF780B, ZNF827, ZNF836, ZNF844, ZNF862, ZNRF3, ZPR1, ZSWIM5, ZYX

Column: 12931_2023_2617_MOESM1_ESM.xlsx-ST9-Table_S9_IL-6_IL6-Rα_Gene_signature_expression_in_response_to_Olamkicipt_and_Tocilizumab
Genes (5): CLCA2, IFITM3, LRG1, S100A9, SERPINB1
